Paper: PMC10716584
Gene lists read by software from the paper's tables and supplementary files (Rummagene). Names were converted to human gene symbols, whatever the organism studied; row order is not kept.

Column: main.nxml--Abbreviation
Caption: [13C6,15N2]-lysine (K^) were purchased from Biosynth (Gardner, MA) with > 98 % peptide purity (**Table 1**)  Surrogate PeptidesLEDTFPVIFVILSQAGGAEFSFSP
Genes (5): CXCL1 EFS SMIM10L2A TRIM39 VIL1
